Paper: PMC8221809
Source: Rummagene, which extracts columns of genes from supplementary tables. Genes are given as human symbols even where the study used another organism, and not in the table's order.

Column: elife-63104-supp1.xlsx-B_Quantified_Proteins-Unnamed_69; elife-63104-supp1.xlsx-B_Quantified_Proteins-Unnamed_75; elife-63104-supp1.xlsx-B_Quantified_Proteins-Unnamed_80; elife-63104-supp1.xlsx-B_Quantified_Proteins-Unnamed_85; elife-63104-fig4-data1.xlsx-Figure_4A-Unnamed_0
Caption: et al., 2020. Using this approach, total mitochondrial protein abundance was similar between groups (**Supplementary file 1**)  Mitochondrial proteome of AML cell lines, relative to PBMC.(A) Exported results from PDv2.2. (B) Analyzed master protein expression by group
Genes (876): AARS2, ABAT, ABCB10, ABCB6, ABCB7, ABCB8, ABCD1, ABCD3, ABCF2, ABHD10, ABHD11, ACAA1, ACAA2, ACACA, ACAD10, ACAD8, ACAD9, ACADM, ACADS, ACADSB, ACADVL, ACAT1, ACLY, ACO1, ACO2, ACOT13, ACOT2, ACOT7, ACOT9, ACOX1, ACOX3, ACSF2, ACSF3, ACSL1, ACSL4, ACSL6, ACSS1, AFG1L, AFG3L2, AGK, AGMAT, AGPAT5, AHCYL1, AIFM1, AK2, AK3, AK4, AKAP1, AKR7A2, ALAS1, ALDH18A1, ALDH1B1, ALDH1L1, ALDH1L2, ALDH2, ALDH3A2, ALDH4A1, ALDH5A1, ALDH6A1, ALDH9A1, ALKBH7, APOO, APOOL, ARF5, ARL2, ARMC10, ATAD1, ATAD3A, ATAD3B, ATIC, ATP23, ATP5F1A, ATP5F1B, ATP5F1C, ATP5F1D, ATP5F1E, ATP5IF1, ATP5MC2, ATP5ME, ATP5MF, ATP5MF-PTCD1, ATP5MG, ATP5MJ, ATP5MK, ATP5PB, ATP5PD, ATP5PF, ATP5PO, ATPAF1, ATPAF2, ATXN2, AUH, AURKAIP1, BAK1, BAX, BCAT2, BCKDHA, BCKDHB, BCKDK, BCL2L1, BCL2L13, BCS1L, BDH1, BID, BLOC1S1, BLTP2, BOLA3, BPHL, C15orf61, C1QBP, C8orf82, CARS2, CASP8, CAT, CBR3, CBR4, CCDC127, CCDC51, CCDC90B, CCT7, CEP89, CHCHD1, CHCHD10, CHCHD2, CHCHD3, CHCHD4, CHCHD5, CHCHD6, CHCHD7, CISD1, CISD2, CISD3, CLIC4, CLPB, CLPP, CLPX, CLYBL, CMC1, CMC2, CMPK2, COA3, COA4, COA5, COA6, COA7, COA8, COASY, COMT, COMTD1, COQ2, COQ3, COQ4, COQ5, COQ6, COQ7, COQ8A, COQ8B, COQ9, COX11, COX14, COX15, COX17, COX18, COX19, COX20, COX4I1, COX5A, COX5B, COX6A1, COX6B1, COX6C, COX7A2, COX7A2L, COX7C, COX8A, COXFA4, CPOX, CPS1, CPT1A, CPT2, CRAT, CRYZ, CS, CYB5A, CYB5B, CYB5R3, CYC1, CYCS, D2HGDH, DAP3, DARS2, DBI, DBT, DCAKD, DCXR, DDX28, DECR1, DGLUCY, DGUOK, DHCR24, DHODH, DHRS1, DHRS4, DHRS7B, DHTKD1, DHX30, DIABLO, DLAT, DLD, DLST, DMAC2, DMAC2L, DNA2, DNAJA3, DNAJC11, DNAJC19, DNLZ, DNM1L, DTYMK, DUT, EARS2, ECH1, ECHDC1, ECHS1, ECI1, ECI2, ECSIT, EEFSEC, EFHD1, EHHADH, ELAC2, EMC2, ENDOG, ERAL1, ETFA, ETFB, ETFDH, ETHE1, EXOG, FAHD1, FAHD2A, FAM162A, FARS2, FASN, FASTKD1, FASTKD2, FASTKD3, FASTKD4, FASTKD5, FDPS, FDX1, FDX2, FDXR, FECH, FH, FHIT, FIS1, FKBP8, FLAD1, FOXRED1, FPGS, FTH1, FUNDC1, FUNDC2, FXN, GADD45GIP1, GAPDH, GATB, GATC, GATD3, GATM, GCAT, GCDH, GCSH, GDAP1, GFER, GFM1, GFM2, GHITM, GK, GLOD4, GLRX5, GLS, GLUD1, GNG5, GOLPH3, GOT2, GPD2, GPI, GPT2, GPX1, GPX4, GRHPR, GRPEL1, GRSF1, GSR, GSTK1, GSTO1, GSTZ1, GTPBP10, GTPBP3, GTPBP6, GUF1, GUK1, HADH, HADHA, HADHB, HAGH, HARS2, HCCS, HDHD3, HDHD5, HEBP1, HIBADH, HIBCH, HINT1, HINT2, HINT3, HK1, HK2, HMGCL, HMGCS2, HSCB, HSD17B10, HSD17B4, HSD17B8, HSDL1, HSDL2, HSPA9, HSPD1, HSPE1, HTATIP2, HTRA2, IARS2, IBA57, IDE, IDH1, IDH2, IDH3A, IDH3B, IDH3G, IDI1, IMMT, ISCA1, ISCA2, ISCU, ISOC2, IVD, KARS1, KGD4, KYAT3, L2HGDH, LACTB, LACTB2, LAMC1, LAP3, LARS2, LDHB, LETM1, LETMD1, LONP1, LONP2, LRPPRC, LYPLA1, LYPLAL1, LYRM2, LYRM4, LYRM7, MACROD1, MALSU1, MAOB, MARCHF5, MARS2, MAVS, MCAT, MCCC1, MCCC2, MCEE, MCU, MCUR1, MDH1, MDH2, ME2, MECR, METAP1D, METTL15, METTL17, MFF, MFN1, MFN2, MGME1, MGST1, MGST3, MICOS10, MICOS13, MICU1, MICU2, MIEF1, MIMS1, MIPEP, MIX23, MLYCD, MMAB, MMUT, MPC2, MPST, MPV17, MRM1, MRM2, MRM3, MRPL1, MRPL10, MRPL11, MRPL12, MRPL13, MRPL14, MRPL15, MRPL16, MRPL17, MRPL18, MRPL19, MRPL2, MRPL20, MRPL21, MRPL22, MRPL23, MRPL24, MRPL27, MRPL28, MRPL3, MRPL30, MRPL32, MRPL33, MRPL34, MRPL35, MRPL36, MRPL37, MRPL38, MRPL39, MRPL4, MRPL40, MRPL41, MRPL42, MRPL43, MRPL44, MRPL45, MRPL46, MRPL47, MRPL48, MRPL49, MRPL50, MRPL51, MRPL52, MRPL53, MRPL54, MRPL55, MRPL57, MRPL58, MRPL9, MRPS10, MRPS11, MRPS12, MRPS14, MRPS15, MRPS16, MRPS17, MRPS18A, MRPS18B, MRPS18C, MRPS2, MRPS21, MRPS22, MRPS23, MRPS24, MRPS25, MRPS26, MRPS27, MRPS28, MRPS30, MRPS31, MRPS33, MRPS34, MRPS35, MRPS5, MRPS6, MRPS7, MRPS9, MRRF, MSRA, MSRB2, MT-ATP6, MT-ATP8, MT-CO2, MT-CYB, MT-ND1, MT-ND5, MTCH1, MTCH2, MTERF3, MTERF4, MTFMT, MTFP1, MTFR1, MTFR1L, MTG1, MTG2, MTHFD1, MTHFD1L, MTHFD2, MTHFS, MTIF2, MTIF3, MTO1, MTPAP, MTRES1, MTRF1L, MTRFR, MTX1, MTX2, MUL1, MYG1, NADK2, NARS2, NAXD, NAXE, NBR1, NCEH1, NDUFA10, NDUFA11, NDUFA12, NDUFA13, NDUFA2, NDUFA3, NDUFA5, NDUFA6, NDUFA7, NDUFA8, NDUFA9, NDUFAB1, NDUFAF1, NDUFAF2, NDUFAF3, NDUFAF4, NDUFAF5, NDUFAF6, NDUFAF7, NDUFAF8, NDUFB1, NDUFB10, NDUFB11, NDUFB2, NDUFB3, NDUFB4, NDUFB5, NDUFB6, NDUFB7, NDUFB8, NDUFB9, NDUFC1, NDUFC2, NDUFS1, NDUFS2, NDUFS3, NDUFS4, NDUFS5, NDUFS6, NDUFS7, NDUFS8, NDUFV1, NDUFV2, NDUFV3, NFS1, NFU1, NIF3L1, NIPSNAP1, NIPSNAP2, NIPSNAP3A, NIPSNAP3B, NIT1, NIT2, NLN, NLRX1, NME3, NME4, NME6, NMNAT3, NNT, NOA1, NRDC, NSUN4, NT5C, NT5DC2, NT5DC3, NUBPL, NUCB2, NUDT19, NUDT5, NUDT6, NUDT8, NUDT9, OAT, OCIAD1, OCIAD2, OGDH, OPA1, OPA3, OSBPL1A, OSGEPL1, OXA1L, OXCT1, OXNAD1, OXR1, OXSM, P4HB, PABPC5, PACSIN2, PAICS, PAM16, PARK7, PARL, PARS2, PC, PCBD2, PCCA, PCCB, PCK2, PDE12, PDF, PDHA1, PDHB, PDHX, PDK1, PDK3, PDP1, PDPR, PDSS1, PDSS2, PET100, PEX11B, PGAM5, PHB1, PHB2, PHYH, PI4KA, PISD, PITRM1, PKLR, PLGRKT, PLPBP, PMPCA, PMPCB, PNPO, PNPT1, POLDIP2, POLG, POLG2, POLRMT, PPA2, PPIF, PPOX, PPTC7, PRDX2, PRDX3, PRDX4, PRDX5, PRDX6, PRORP, PRXL2A, PSMA6, PTCD3, PTGES2, PTGR3, PTPMT1, PTRH1, PTRH2, PUS1, PUSL1, PYCR1, PYCR2, PYURF, QDPR, QRSL1, QTRT1, RAB24, RAB32, RAB35, RAB5IF, RARS1, RARS2, RBFA, RCC1L, RCN2, RDH11, RDH13, RDH14, REXO2, RFK, RHOT1, RHOT2, RIDA, RMDN1, RMDN3, RMND1, ROMO1, RPIA, RPL10A, RPL34, RPL35A, RPS14, RPS15A, RPS18, RPUSD3, RPUSD4, RSAD1, RTN4IP1, SAMM50, SARS2, SCCPDH, SCO1, SCO2, SCP2, SDHA, SDHAF2, SDHAF3, SDHAF4, SDHB, SDR39U1, SFXN1, SFXN2, SFXN3, SFXN4, SFXN5, SHMT1, SHMT2, SIRT3, SIRT5, SLC16A1, SLC25A1, SLC25A10, SLC25A11, SLC25A12, SLC25A13, SLC25A14, SLC25A15, SLC25A16, SLC25A19, SLC25A20, SLC25A22, SLC25A24, SLC25A29, SLC25A3, SLC25A30, SLC25A32, SLC25A36, SLC25A4, SLC25A40, SLC25A46, SLC25A5, SLC25A51, SLC25A6, SLC30A9, SLIRP, SMDT1, SNAP29, SND1, SOD1, SOD2, SPG7, SPR, SPRYD4, SPTLC2, SQOR, SSBP1, STARD7, STOM, STOML2, STX17, SUCLA2, SUCLG1, SUCLG2, SUPV3L1, SURF1, SYNJ2BP, TACO1, TAMM41, TARS1, TARS2, TCIRG1, TDRKH, TEFM, TFAM, TFB1M, TFB2M, THEM4, THG1L, THNSL1, TIMCC, TIMM10, TIMM10B, TIMM13, TIMM17A, TIMM17B, TIMM21, TIMM22, TIMM23, TIMM29, TIMM44, TIMM50, TIMM8A, TIMM8B, TIMM9, TIMMDC1, TK2, TKT, TMEM11, TMEM126A, TMEM143, TMEM186, TMEM205, TMEM65, TMEM70, TMLHE, TOMM20, TOMM22, TOMM34, TOMM40, TOMM5, TOMM6, TOMM7, TOMM70, TOP1MT, TPI1, TRAP1, TRIAP1, TRMT1, TRMT10C, TRMT2B, TRMT61B, TRMU, TRNT1, TRUB2, TSFM, TSPO, TST, TSTD1, TTC19, TUBB3, TUFM, TXN2, TXNDC12, TXNRD1, TXNRD2, TYSND1, UNG, UQCC1, UQCC2, UQCC4, UQCR10, UQCR11, UQCRB, UQCRC1, UQCRC2, UQCRFS1, UQCRH, UQCRQ, VARS2, VDAC1, VDAC2, VDAC3, VWA8, WARS2, WDR81, XPNPEP3, YARS2, YBEY, YME1L1

Column: elife-63104-fig4-data1.xlsx-Figure_4C-Log2_Abundance_Mean_scaled
Caption: Raw values for 'Figure 4' and 'Figure 4—figure supplement 1'
Genes (24): ATP5F1A, ATP5F1B, ATP5F1C, ATP5F1D, ATP5F1E, ATP5IF1, ATP5MC2, ATP5ME, ATP5MF, ATP5MG, ATP5MJ, ATP5MK, ATP5PB, ATP5PD, ATP5PF, ATP5PO, ATPAF1, ATPAF2, DMAC2L, MT-ATP6, MT-ATP8, SLC25A4, SLC25A5, SLC25A6

Column: elife-63104-fig4-data1.xlsx-Supplement_1A-Log2_Abundance_Mean_scaled
Caption: Raw values for 'Figure 4' and 'Figure 4—figure supplement 1'
Genes (48): DMAC2, MT-ND1, MT-ND5, NDUFA10, NDUFA11, NDUFA12, NDUFA13, NDUFA2, NDUFA3, NDUFA5, NDUFA6, NDUFA7, NDUFA8, NDUFA9, NDUFAB1, NDUFAF1, NDUFAF2, NDUFAF3, NDUFAF4, NDUFAF5, NDUFAF6, NDUFAF7, NDUFAF8, NDUFB1, NDUFB10, NDUFB11, NDUFB2, NDUFB3, NDUFB4, NDUFB5, NDUFB6, NDUFB7, NDUFB8, NDUFB9, NDUFC1, NDUFC2, NDUFS1, NDUFS2, NDUFS3, NDUFS4, NDUFS5, NDUFS6, NDUFS7, NDUFS8, NDUFV1, NDUFV2, NDUFV3, TIMMDC1

Column: elife-63104-fig4-data1.xlsx-Supplement_1B-Log2_Abundance_Mean_scaled
Caption: Raw values for 'Figure 4' and 'Figure 4—figure supplement 1'
Genes (5): SDHA, SDHAF2, SDHAF3, SDHAF4, SDHB

Column: elife-63104-fig4-data1.xlsx-Supplement_1C-Log2_Abundance_Mean_scaled
Caption: Raw values for 'Figure 4' and 'Figure 4—figure supplement 1'
Genes (13): BCS1L, CYC1, MT-CYB, UQCC1, UQCC2, UQCR10, UQCR11, UQCRB, UQCRC1, UQCRC2, UQCRFS1, UQCRH, UQCRQ

Column: elife-63104-fig4-data1.xlsx-Supplement_1D-Log2_Abundance_Mean_scaled
Caption: Raw values for 'Figure 4' and 'Figure 4—figure supplement 1'
Genes (31): CHCHD7, CMC1, CMC2, COA3, COA4, COA5, COA6, COA7, COA8, COX11, COX14, COX15, COX17, COX18, COX19, COX20, COX4I1, COX5A, COX5B, COX6A1, COX6B1, COX6C, COX7A2, COX7A2L, COX7C, COX8A, COXFA4, MT-CO2, SCO1, SCO2, SURF1
